Paper: PMC10590445 (part 2 of 2)
Source: Rummagene, which extracts columns of genes from supplementary tables. Genes are given as human symbols even where the study used another organism, and not in the table's order.

Column: 41467_2023_42297_MOESM10_ESM.xlsx-AllDEGenes_PerCluster_FigS12ac-gene
Caption: Source Data
Genes (1965): AAGAB AAMP AARS1 AASS ABCC1 ABCE1 ABCF1 ABHD16A ABHD17C ABHD2 ABHD4 ABLIM1 ABRACL ACACA ACAT2 ACLY ACOT7 ACP1 ACSL3 ACSL4 ACTA2 ACTB ACTC1 ACTG1 ACTL6A ACTN1 ACTN2 ACTR3 ADAMTS1 ADAMTS19 ADAMTS6 ADCY2 ADD2 ADGRV1 ADIPOR1 ADNP2 ADPGK ADSL ADSS2 AEBP2 AEN AFDN AGL AGO1 AGPAT5 AGPS AHSA1 AIF1L AK4 AK6 AKAP12 AKIRIN1 AKIRIN2 ALDH18A1 ALDH1B1 ALDH7A1 ALG6 ALG8 ALMS1 ALPK2 ALPK3 ALYREF AMD1 ANAPC1 ANK2 ANK3 ANKRD10 ANKRD27 ANKRD36 ANLN ANOS1 ANP32E ANXA6 AP1M2 AP1S2 APEX1 API5 APOBEC2 APOO APP AQR ARF6 ARFGEF3 ARHGAP11A ARHGEF10 ARID3B ARIH2 ARL6IP1 ARL6IP5 ARL6IP6 ARMCX2 ARMCX3 ARMCX6 ARMH4 ARPC5 ARPC5L ARPP19 ARPP21 ASCC3 ASF1B ASH2L ASNS ASPM ATAD5 ATIC ATL2 ATP11A ATP11C ATP1B1 ATP1B2 ATP1B3 ATP2A2 ATP5F1B ATP5PF ATP6V0A2 ATP6V1B2 ATP6V1G1 ATP8B2 ATXN1 AURKA AURKB AUTS2 AZIN1 B2M B3GNT2 B3GNT7 B4GALT5 B4GALT6 BAG4 BAMBI BAZ1B BCAT1 BCCIP BCHE BCL11B BCL2L12 BCLAF1 BEND3 BEND4 BEX1 BEX2 BEX3 BEX4 BEX5 BFAR BHLHE41 BICD1 BLM BLOC1S2 BMP2 BMP5 BMPR2 BMS1 BNIP3 BOLA3 BOP1 BRCA1 BRCA2 BRIP1 BRIX1 BTF3 BTG1 BTG2 BTG3 BUB1 BUB1B BUB3 BZW1 C11orf58 C14orf119 C18orf54 C1GALT1 C1QBP C1orf174 C2orf69 C4orf46 C5orf24 CAAP1 CACNA1C CACNB2 CACYBP CALB1 CALM1 CALM2 CALR CAMK2D CAMLG CAP1 CAP2 CAPRIN1 CAPRIN2 CAPZB CARNMT1 CASP3 CASP8AP2 CAV2 CBX1 CBX2 CBX3 CBX4 CBX5 CCDC137 CCDC141 CCDC186 CCDC47 CCDC6 CCDC88C CCN1 CCN2 CCNA2 CCNB1 CCNB2 CCNC CCND1 CCND2 CCNE1 CCNG1 CCNYL1 CCT2 CCT3 CCT4 CCT5 CCT6A CCT8 CD200 CD24 CD2AP CD99 CDC123 CDC25A CDC25C CDC27 CDC42EP3 CDC45 CDC5L CDC6 CDC7 CDCA2 CDCA3 CDCA7 CDCA7L CDCA8 CDH1 CDH2 CDK1 CDK2 CDK2AP1 CDK2AP2 CDK4 CDK6 CDKN1C CDKN3 CDR2 CDS1 CDYL CEBPB CEBPD CEBPG CEBPZ CECR2 CELF2 CEMIP2 CENPA CENPC CENPE CENPF CENPH CENPK CENPN CENPU CENPV CEP152 CEP170B CEP55 CEP70 CEP95 CERS2 CFAP298 CFL1 CFL2 CFLAR CHCHD1 CHCHD3 CHCHD7 CHD1L CHEK1 CHEK2 CHGA CHORDC1 CIAO2A CIP2A CIT CITED2 CKAP2 CKAP5 CKB CKS1B CKS2 CLDN10 CLDN6 CLDN7 CLDND1 CLGN CLIC4 CLK1 CLNS1A CLP1 CLPTM1L CLSPN CLTA CLU CMAS CMIP CMTM6 CMYA5 CNBP CNDP2 CNIH4 CNMD CNN2 CNN3 CNOT1 CNOT7 CNOT9 CNTN5 CNTNAP2 COA1 COA4 COA5 COA6 COL18A1 COL1A1 COL2A1 COL3A1 COL4A1 COL4A2 COL4A5 COL4A6 COMMD10 COMMD4 COPS3 CORIN CORO2A COTL1 CPE CPEB2 CPEB4 CPNE5 CPSF2 CRABP2 CRACD CREBZF CREM CRIP2 CRIPTO CRISPLD1 CRYAB CSDE1 CSE1L CSNK1E CSRNP3 CSTB CSTF3 CTBP2 CTCF CTH CTNNA3 CTNNAL1 CTPS1 CTSC CTSV CXXC4 CYB5B CYCS CYFIP1 CYP51A1 CYRIB CYTL1 DAPK1 DARS1 DAZAP1 DBF4 DBI DCAF13 DCAF6 DCLK1 DCP2 DCPH1 DCTPP1 DCUN1D5 DCX DDIAS DDX1 DDX18 DDX21 DDX23 DDX24 DDX46 DDX52 DDX55 DEK DENND1B DENND5B DEPDC1 DEPDC1B DHCR24 DHCR7 DHTKD1 DHX15 DHX29 DHX33 DHX9 DIAPH2 DIAPH3 DIDO1 DIMT1 DKC1 DLC1 DLGAP5 DMD DNA2 DNAJA1 DNAJA2 DNAJB6 DNAJC2 DNAJC6 DNM1L DNMT1 DNMT3B DNTTIP2 DOCK1 DOCK11 DPH2 DPM1 DPM2 DPPA4 DPYSL2 DPYSL3 DSC2 DSCC1 DSG2 DSN1 DSP DSTN DTD1 DTL DTYMK DUSP1 DUSP11 DUSP12 DUSP5 DUSP6 DUT DYNC2I1 DYNLL1 E2F5 E2F7 E2F8 EBNA1BP2 EBPL ECHDC1 ECHDC2 ECT2 EDEM1 EDIL3 EDNRA EEF1A1 EEF2 EEIG2 EFNB3 EGR1 EGR3 EIF1AX EIF2AK2 EIF2AK4 EIF2S1 EIF2S2 EIF3B EIF3E EIF3M EIF4A2 EIF4A3 EIF4B EIF4E EIF4G1 EIF4G2 EIF4H EIF5 EIF5AL1 ELAVL1 ELAVL2 ELOC ELOVL5 ELOVL6 EMB EMD EMG1 EMILIN2 EML4 EMP2 ENAH ENO1 ENO2 ENOPH1 ENPP1 ENSA ENTREP1 ENY2 EPB41L2 EPB41L3 EPCAM EPHA4 EPHX3 ERAL1 ERBB3 ERBB4 ERG28 ERH ERRFI1 ESCO1 ESF1 ESRP1 ESRRG ESYT2 ETF1 ETS1 ETV5 EXO1 EXOSC1 EXOSC3 EXOSC8 EXOSC9 EYA3 EZH2 F11R FABP3 FADS1 FADS2 FAF1 FAM107B FAM111B FAM117B FAM124A FAM162A FAM169A FAM171B FAM222B FARSA FARSB FASN FASTKD1 FASTKD2 FAT3 FBL FBLIM1 FBN2 FBXO28 FBXO32 FBXO5 FCF1 FDFT1 FEN1 FGFBP3 FGFR1 FHDC1 FHIP1A FHL2 FIGN FILIP1 FITM1 FKBP4 FLNB FLNC FLT1 FLVCR1 FMNL2 FNBP1L FOS FOXK1 FOXO1 FOXP1 FREM2 FRMD4B FSCN1 FSIP2 FSTL5 FTL FUBP1 FZD1 FZD5 FZD7 G2E3 G3BP1 GAB1 GABRB3 GADD45B GAL GALNT3 GALNT7 GAP43 GAR1 GART GATA4 GATA6 GATAD2A GATM GCNT2 GDAP1 GEMIN5 GFPT1 GFPT2 GGCT GGH GIGYF1 GINS1 GINS2 GJA1 GJA3 GJC1 GLB1L3 GLDC GLO1 GLRX3 GLRX5 GLTP GLUL GMFB GMNN GMPS GNA12 GNAI3 GNAS GNG4 GNL3 GNL3L GNPDA1 GNPNAT1 GOLGA8A GOLIM4 GOLM1 GOT2 GPATCH4 GPC3 GPC4 GPC6 GPM6B GPR160 GPR176 GPT2 GRB10 GRID2 GRM4 GRPEL1 GRPEL2 GRPR GSE1 GSKIP GSPT1 GTF2A1 GTF2E2 GTF2F2 GTF3C2 GTPBP3 GTPBP4 GTSE1 GUCY1A1 GULP1 H2AX H2AZ1 H3-3B H4C3 HACD1 HACD3 HACL1 HAND1 HAND2 HAT1 HAUS1 HAUS2 HAUS6 HCFC1 HCN4 HDAC2 HDGF HDHD5 HEATR1 HELLS HERC1 HERC2 HESX1 HIF1A HIKESHI HIPK3 HJURP HK1 HK2 HLA-A HLA-C HMCES HMGA1 HMGA2 HMGB1 HMGB2 HMGB3 HMGCR HMGCS1 HMGN5 HMMR HNRNPA1 HNRNPC HNRNPD HNRNPF HNRNPH1 HNRNPH3 HNRNPK HNRNPL HNRNPM HNRNPR HNRNPU HPRT1 HSD17B11 HSD17B12 HSD17B4 HSP90AA1 HSP90AB1 HSP90B1 HSPA14 HSPA2 HSPA4 HSPA5 HSPA8 HSPA9 HSPB1 HSPB3 HSPB7 HSPD1 HSPE1 HSPH1 HTR7 HYCC1 HYOU1 IARS1 ICE1 ID1 ID2 ID4 IDH1 IER2 IFITM1 IFRD1 IGF2BP1 IGF2BP3 IGFBP2 IGFBP5 IGFBP7 IGSF1 IGSF9B IL17RD IL6ST ILF2 ILF3 IMP3 IMPA2 IMPDH2 INA INPP5F INSIG1 INTS13 INTS6L IPO5 IPO7 IQGAP1 IQGAP2 IRF2BP2 IRX3 IRX4 ISOC1 ITGA6 ITGB5 ITM2A ITPR2 IVNS1ABP JADE1 JARID2 JPT1 JTB JUN JUNB KANSL2 KARS1 KAT7 KCMF1 KCND2 KCNJ2 KCNQ5 KCTD12 KDM1A KDM2B KDR KHDC4 KHDRBS1 KHSRP KIDINS220 KIF11 KIF14 KIF15 KIF18A KIF18B KIF1A KIF1B KIF20A KIF20B KIF21B KIF23 KIF26B KIF2C KIF3C KIF4A KIF5C KIFAP3 KLF6 KLHL12 KLHL21 KLHL41 KNL1 KNOP1 KNSTRN KNTC1 KPNA2 KPNA4 KPNB1 KRAS KTN1 L1TD1 LAMA2 LAMA4 LAMB1 LAMP1 LARP7 LARS1 LASP1 LBH LBR LCK LDB2 LDB3 LDHA LDHB LDLR LEFTY1 LEMD3 LEO1 LIMA1 LIN28A LIN28B LIN7C LIPA LITAF LIX1 LLPH LMAN1 LMNB2 LMO4 LMO7 LNPK LONRF1 LPAR4 LPCAT4 LRAT LRP8 LRR1 LRRC10 LRRC59 LRRC8A LRRC8D LSG1 LSM14B LSM3 LSM4 LSM5 LSM6 LSR LTBP1 LTV1 LYAR LYPLA1 LYPLA2 MACF1 MAD2L1 MAD2L1BP MAGEA4 MAGED1 MAGED2 MAGEE1 MAL2 MAN2A1 MAP3K4 MAP7 MAPK6 MARCKS MARCKSL1 MARS2 MASTL MAT2B MATN2 MB MBIP MBTD1 MCC MCM10 MCM2 MCM3 MCM4 MCM6 MCM7 MCMBP MCU MCUB MDC1 MDH1 MDK MDM2 MDN1 MED1 MEF2A MEF2C MEGF10 MEIS2 MELK MESD MEST METTL13 MEX3C MEX3D MGST3 MID1 MIMS2 MIOS MIS18A MIS18BP1 MITF MIX23 MKI67 MLEC MLLT11 MMS22L MOB1A MOB3B MOSPD1 MOXD1 MPHOSPH10 MPHOSPH6 MPP1 MREG MRPL1 MRPL13 MRPL18 MRPL20 MRPL3 MRPL30 MRPL32 MRPL37 MRPL42 MRPL44 MRPL47 MRPL50 MRPL51 MRPL9 MRPS22 MRPS35 MSH2 MSH3 MSH6 MSMO1 MSN MSRB3 MT1X MTA3 MTAP MTERF3 MTF2 MTHFD1L MTHFD2 MTREX MTUS1 MTUS2 MTX3 MYBL2 MYBPC3 MYC MYCN MYH6 MYH7 MYH7B MYH9 MYL3 MYL4 MYL6 MYL7 MYLK3 MYO10 MYO1B MYO6 MYOF MYOM1 MYOZ2 MYSM1 N4BP2 NAA15 NAA50 NAALAD2 NAE1 NAF1 NALF1 NAMPT NANOG NAP1L2 NARS1 NASP NAT10 NCAM1 NCAPD2 NCAPD3 NCAPG NCAPG2 NCAPH NCKAP1 NCOA5 NDC1 NDC80 NDUFAF4 NDUFAF8 NDUFB4 NEBL NEFM NEK4 NEK7 NELL2 NEMP1 NET1 NETO2 NEXN NFE2L3 NFIA NFIC NFYB NHERF1 NHS NIBAN1 NID2 NIFK NIP7 NIPA2 NIPSNAP1 NIPSNAP3A NKX2-5 NLGN1 NLGN2 NLGN4X NLN NLRP2 NMU NNT NOL10 NOL11 NOL7 NOLC1 NOM1 NOP56 NOP58 NOPCHAP1 NPAT NPM1 NPNT NPY1R NQO1 NR2F6 NR4A1 NR4A2 NR6A1 NREP NRP1 NRP2 NSF NSUN2 NSUN7 NUCKS1 NUCLEOLIN NUDCD1 NUDT11 NUDT15 NUDT21 NUDT4 NUF2 NUFIP1 NUFIP2 NUP107 NUP153 NUP155 NUP160 NUP205 NUP35 NUP50 NUP54 NUP85 NUP88 NUP93 NUS1 NUSAP1 NUTF2 NXPE3 NXT2 OAT OAZ1 OCLN ODC1 OIP5 OLFM1 OPA1 ORC1 ORC2 ORC5 ORC6 OSBPL10 OSBPL1A OSBPL8 P4HA1 PA2G4 PABIR2 PABPC1 PABPC4 PAGR1 PAICS PAIP2B PAK1 PAK1IP1 PALB2 PAM PAPOLA PAPOLG PAPSS1 PAPSS2 PARG PARL PARP1 PAWR PBDC1 PCBP1 PCDH20 PCDH7 PCID2 PCLAF PCNA PCSK9 PDAP1 PDE7A PDGFD PDIA3 PDIA4 PDK3 PDLIM1 PDLIM5 PDPN PDS5A PEAK1 PEBP1 PEG10 PELI2 PFAS PFDN4 PFKP PFN1 PGD PGK1 PGM2 PGM2L1 PGRMC1 PHAX PHB1 PHC1 PHF21B PHF23 PHF5A PHF6 PHF8 PHGDH PHLDA1 PHLDB2 PHLPP1 PIEZO2 PIF1 PIK3C3 PIM2 PIMREG PITPNC1 PKDCC PKIA PKIB PKM PKNOX1 PKP2 PLAA PLCB1 PLCB4 PLCH1 PLCXD3 PLEKHA5 PLK1 PLK4 PLOD2 PLXDC2 PLXNA4 PMAIP1 PMM2 PNN PNO1 PNP PNPT1 PNRC1 PNRC2 PODXL POLA1 POLB POLDIP3 POLE2 POLQ POLR1F POLR2F POLR2K POLR3G POLR3K POP7 POPDC1 POU2F1 POU3F1 PPA1 PPARGC1A PPAT PPFIA2 PPIA PPIC PPIG PPM1A PPM1B PPM1G PPM1H PPP1CC PPP1R12B PPP1R14B PPP1R1A PPP1R3B PPP1R3C PPP1R9A PPP2CA PPP2R2B PPP2R3A PPP3CA PPP4R3A PPRC1 PPT1 PPWD1 PRAG1 PRDX1 PRDX3 PRDX6 PREX2 PRIM1 PRIM2 PRKAG2 PRKCI PRKDC PRKX PRMT1 PRMT3 PRMT5 PRNP PROM1 PROSER1 PROX1 PRPF3 PRPF38A PRPF38B PRPF4 PRPF40A PRPS1 PRPS2 PRR11 PRRC2C PRUNE2 PSAT1 PSD3 PSIP1 PSMA2 PSMA3 PSMA4 PSMA5 PSMA7 PSMB2 PSMB3 PSMC2 PSMD1 PSMD11 PSMD12 PSMD14 PSMD6 PSME3 PSME4 PSMG1 PSRC1 PTAR1 PTBP1 PTBP3 PTDSS1 PTGES3 PTMA PTP4A1 PTPN12 PTPN13 PTPRD PTPRF PTPRK PTPRS PTPRZ1 PTRH2 PTTG1 PUM3 PUS1 PUS7 PWP1 PWWP3B PYCR2 QKI QRICH1 QSER1 QTRT2 RAB11A RAB11FIP4 RAB25 RAB3B RAB3GAP2 RAB8B RAB9A RABEPK RABGGTB RACGAP1 RAD21 RAD51 RAD51AP1 RAD54B RAI14 RALA RAN RANBP1 RANBP2 RAP2B RASA2 RASL11B RASSF5 RBBP8 RBFOX1 RBL1 RBM20 RBM24 RBM3 RBM47 RBM8A RBMS1 RBMS3 RBMX RBPJ RBPMS2 RCAN2 RCC2 RCN1 RCN2 RDH11 REEP1 RESF1 REXO2 RFC3 RFC4 RFC5 RFLNB RFWD3 RHNO1 RHOA RHOBTB3 RIDA RIF1 RIMS2 RIN2 RIOK3 RMI1 RMI2 RMND1 RNASEH2A RND3 RNF114 RNF125 RNF13 RNF138 RNF150 RNF168 RNF220 RNF34 RNF41 RNPC3 RNPS1 ROBO1 ROBO2 RPA3 RPF2 RPL13A RPL22L1 RPL23 RPL24 RPL3 RPL35 RPL36AL RPL39L RPL6 RPL7 RPN1 RPP30 RPP40 RPRD1A RPS11 RPS13 RPS15 RPS16 RPS19BP1 RPS23 RPS27A RPS6 RPSA RRAS2 RRM1 RRM2 RRM2B RRP1B RRS1 RSL1D1 RSL24D1 RSPO3 RSU1 RTCB RTKN2 RTL8C RTN3 RTN4 RTRAF RUNX1T1 RUSC1 RUVBL1 RYR2 S100A10 S100A11 SAAL1 SACK1D SACK1H SACM1L SACS SAE1 SALL2 SALL4 SAP30BP SART3 SAT1 SBK1 SC5D SCD SCG3 SCGB3A2 SDAD1 SDHAF3 SDHD SEC11A SEC14L1 SEC23B SEC24B SEC24D SEC61B SEH1L SELENOI SELENOW SEMA5A SEMA6A SEMA6D SEPHS1 SEPHS2 SERBP1 SERINC1 SERP1 SERPINE2 SERPINI1 SET SF3A1 SF3A3 SF3B3 SF3B4 SFRP2 SFT2D1 SGO2 SGPP2 SH3BGR SH3BGRL3 SHANK2 SHCBP1 SHISA2 SHMT2 SHPRH SHROOM3 SIGMAR1 SINHCAF SIPA1L2 SIRT1 SIX4 SKA2 SKA3 SKIC8 SKIL SKP2 SLC16A1 SLC16A9 SLC18B1 SLC20A1 SLC22A17 SLC25A13 SLC25A17 SLC25A24 SLC25A33 SLC25A39 SLC25A4 SLC25A5 SLC2A1 SLC2A3 SLC33A2 SLC35F2 SLC38A1 SLC39A1 SLC39A10 SLC3A2 SLC40A1 SLC44A1 SLC4A7 SLC6A6 SLC7A1 SLC7A3 SLC7A8 SLC8A1 SLIRP SLIT2 SLIT3 SLTM SMARCA1 SMARCA5 SMARCC1 SMC2 SMC4 SMC6 SMIM15 SMIM24 SMPX SMS SMYD1 SNCA SND1 SNN SNRNP40 SNRPA1 SNRPB SNRPB2 SNRPC SNRPD1 SNRPD2 SNRPD3 SNRPE SNRPF SNRPG SNTA1 SNX5 SNX7 SOCS1 SOCS3 SOCS7 SORBS2 SORCS1 SORL1 SOX11 SOX13 SOX3 SOX4 SPAG5 SPARC SPART SPAST SPATS2L SPC25 SPDL1 SPHKAP SPIN4 SPINDOC SPINT2 SPP1 SPRED1 SPRY1 SPRY4 SPTLC1 SPTLC2 SQLE SRI SRM SRP14 SRP9 SRPK1 SRRM1 SRRT SRSF1 SRSF10 SRSF2 SRSF3 SRSF7 SSB SSBP1 SSRP1 STAM STARD4 STARD7 STAU1 STIL STIP1 STK24 STK26 STK38L STMN3 STOX2 STRAP STRBP STT3A STXBP3 STYX SUB1 SUDS3 SULF1 SUMO1 SUMO2 SUPT16H SUV39H2 SUZ12 SV2A SVIL SYNCRIP SYNE2 SYNJ2 SYT1 SYT2 SYT6 TAB2 TACC3 TAF1D TALDO1 TANC1 TARDBP TARS1 TBC1D16 TBPL1 TBX5 TCEA1 TCEA3 TCF4 TCF7L1 TCOF1 TCP1 TDG TDP1 TEAD2 TECRL TENM3 TENT5A TENT5B TERF1 TEX10 TEX15 TFAM TFB2M TFDP1 TFRC TGFB2 TGIF1 TGS1 THYN1 TIAM1 TIMCC TIMELESS TIMM17A TIMM23 TIMMDC1 TIPARP TIPIN TJP2 TK1 TKT TLE1 TLE5 TLK1 TMA16 TMBIM6 TMED2 TMEM126A TMEM131L TMEM132B TMEM138 TMEM14A TMEM165 TMEM178B TMEM68 TMEM70 TMEM97 TMOD1 TMOD3 TMPO TMSB15A TMSB4X TMT1A TMTC3 TMX1 TNFRSF19 TNNC1 TNNI1 TNNT2 TNPO1 TNRC18 TNRC6A TOB1 TOMM22 TOMM5 TOP1 TOP2A TOPORS TP53 TP53RK TPI1 TPM1 TPM3 TPM4 TPMT TPP2 TPRKB TPT1 TPX2 TRA2A TRA2B TRAM1 TRAPPC4 TRDN TRERF1 TRIAP1 TRIM25 TRIM28 TRIM55 TRIM59 TRIM71 TRIP13 TRIR TRMT10C TRMT11 TRMT112 TRMT6 TROAP TRRAP TSC22D1 TSHZ2 TSHZ3 TSLIG3A TSN TSPAN13 TSR1 TTC1 TTC3 TTC39C TTC9 TTF2 TTK TTLL12 TTN TUBA1B TUBA1C TUBB TUBB2A TUBB2B TUBB3 TUBG1 TXLNG TXN TXNDC17 TXNIP TXNRD1 TYW3 U2AF2 U2SURP UAP1 UBA2 UBAC1 UBE2C UBE2G1 UBE2I UBE2K UBE2L3 UBE2N UBE2T UBFD1 UBN2 UBR3 UBR4 UBR5 UCHL1 UCHL3 UCK2 UCP2 UFM1 UGDH UGGT1 UGP2 UGT8 UHRF1 UHRF2 UMPS UNC119B UNC13A UNC45B UNG UQCRFS1 UQCRH URB2 URI1 USO1 USP1 USP10 USP18 USP37 USP39 USP44 USP45 USP46 USP49 USP7 USP9X UST UTP18 UTP20 UTP25 UTP3 UTP4 UTP6 VASH2 VASP VAT1L VCAM1 VCAN VEGFA VIM VKORC1 VKORC1L1 VMA21 VOPP1 VPS26C VPS72 VRK1 VRTN VSIG10 VSNL1 VTA1 WAC WAPL WARS1 WBP11 WDFY1 WDHD1 WDR1 WDR12 WDR36 WDR43 WDR45B WDR48 WDR5 WDR75 WDR89 WNK3 WNT5A WRN WSB1 WWC2 XBP1 XIRP1 XPC XPO1 XPO4 XPO6 XPO7 XPOT XRCC5 XRCC6 XRN2 YARS1 YBX1 YBX3 YES1 YME1L1 YTHDF1 YTHDF2 YWHAB YWHAE YWHAH YWHAQ YY1 ZBED4 ZBTB20 ZBTB21 ZC3H15 ZC3H18 ZC3H4 ZC3HAV1 ZCCHC14 ZCCHC17 ZCCHC24 ZCCHC3 ZCCHC8 ZDHHC6 ZDHHC9 ZFP36 ZFP36L1 ZFP42 ZFPM2 ZGRF1 ZIC2 ZIC3 ZIC5 ZMPSTE24 ZMYM1 ZMYM3 ZNF100 ZNF107 ZNF195 ZNF207 ZNF273 ZNF281 ZNF367 ZNF398 ZNF43 ZNF436 ZNF480 ZNF525 ZNF609 ZNF704 ZNF706 ZNF738 ZNF770 ZNF83 ZNF883 ZNF90 ZNF92 ZPR1 ZSCAN10 ZWILCH ZWINT
